Gene lists read by software from the paper's tables and supplementary files (Rummagene). Names were converted to human gene symbols, whatever the organism studied; row order is not kept.

Genes (20): ZNF727, TMEM248, TPST1, GUSB, KCTD7, CRCP, RABGEF1, ZNF273, ZNF92, TYW1, ZNF117, ZNF680, ASL, VKORC1L1, SBDS, ZNF138, ZNF107, ZNF679, ZNF736, ERV3-1
Column: medi-100-e24560.nxml--Gene
Caption: According to the DECIPHER database, a total of **2**  Genes in the region of 7q11.21 and the associated diseasesASLCRCPERV3-1GUSBKCTD7RABGEF1SBDSTMEM248TPST1TYW1VKORC1L1ZNF107ZNF117ZNF138ZNF273ZNF679ZNF680ZNF727ZNF736ZNF92

Paper: PMC7886492
